Paper: PMC8097334
Gene lists read by software from the paper's tables and supplementary files (Rummagene). Names were converted to human gene symbols, whatever the organism studied; row order is not kept.

Column: EMBR-22-e51415-s001.xls-Dataset_1F-ISC_proliferation_gene_signature
Caption: Dataset EV1  Click here for additional data file
Genes (49): ATAD5 BARD1 BUB1 CCDC18 CDC7 CENPA CENPI CENPN CHEK1 CLSPN DCTD DEPDC1 DTL E2F7 ESCO2 EXO1 FAM111A FANCB FIGNL1 HEMGN HMMR KIF11 KIF18A KLHL23 KNTC1 LRR1 MCM3 NAP1L1 NCAPG2 NEIL3 NEXN PCLAF POLA1 POLE POLE2 PPAT PRKD3 RAD51C RAD54B RAD54L RCC2 SGO2 SKA1 SKA3 SLC12A2 SLC7A2 TBC1D19 TTPA XRCC2

Column: EMBR-22-e51415-s001.xls-Dataset_1G-Gene_name
Caption: Dataset EV1  Click here for additional data file
Genes (197): ABHD17C ACOT9 AFTPH ANKEF1 ANXA5 ANXA9 AP1M1 AP1M2 AP1S2 ARHGEF16 ARHGEF5 ASAP1 ATP2C2 ATXN7L3B BICDL2 BLCAP BSPRY C1orf210 C2orf15 C6orf132 CAMSAP3 CAVIN1 CBLC CCDC88A CCN2 CDC50B CDH1 CDH3 CDS1 CFL2 CHST10 CLDN7 CMTM4 CNKSR1 CRB3 CRYBG2 CTSH CYB561 DBN1 DDR1 DENND2D DENND5A DSP DTX4 EFNA1 EIF5A2 ELF1 ELF3 ELMO3 ELOVL7 EMP3 EPCAM EPN3 ESRP1 ESRP2 ETS1 EXPH5 F11R FA2H FAAH FAAH2 FAM229B FCSK FERMT2 FEZ2 FGFR1 FMNL3 FUCA1 FXYD3 GALNT3 GGCT GLIPR1 GNAI2 GNG11 GRHL1 GRHL2 GSTO1 HABP4 HID1 HOOK1 HOOK2 ICA1 IDH1 IGSF9 IKBIP ILDR1 IRF6 ITPKC JUP KATNAL1 KDF1 L3HYPDH LATS2 LENG9 LGALS1 LIMK2 LLGL2 LNX1 LNX2 LPAR2 LSR MAL2 MAP7 MAP7D3 MAPK13 MARVELD2 MARVELD3 MRC2 MRTFB MSN MSRB3 MYH14 MYLIP MYO1D MYO5B MYO5C NECTIN4 NMT2 OSTM1 OVOL1 OVOL2 P3H1 P4HA3 PATJ PDLIM4 PGBD1 PKP3 PLEKHG6 PPL PPM1F PPP1R18 PROM2 PRR15L PRRG2 PRRG4 PRSS8 PRXL2C PTBP3 PTPN6 PYM1 RAB11FIP4 RAB11FIP5 RAB32 RASEF RBM47 REL RFLNB RRAS RREB1 RTL8C RWDD1 S100A14 SACK1H SACS SCARF2 SDR42E1 SGCB SH2B3 SH2D3A SH3YL1 SLC15A2 SLC22A23 SLC29A2 SLC39A9 SLC44A1 SPDL1 SPINT1 SPINT2 SPPL3 SSH3 ST14 ST3GAL2 STX2 SYDE1 SYNGR2 TGFB1I1 TLCD1 TM9SF2 TMC4 TMEM125 TMEM158 TMEM184A TMEM79 TNK1 TSPAN13 TSTD1 TTC7B TTL TWF2 UROD VIM WTIP WWC2 XBP1 ZEB1 ZFP62 ZNF552
